Paper: PMC11024907
Gene lists read by software from the paper's tables and supplementary files (Rummagene). Names were converted to human gene symbols, whatever the organism studied; row order is not kept.

Column: mmc1.pdf-1-Gene_name
Genes (5): ACE2, GAPDH, IFIT1, ISG15, MX1
